Paper: PMC12881295
Gene lists read by software from the paper's tables and supplementary files (Rummagene). Names were converted to human gene symbols, whatever the organism studied; row order is not kept.

Column: mmc7.docx-0-Genes_in_dataset_downstream_of_TGF-β1
Genes (86): MEF2C THBS1 COTL1 ESAM GLS ALOX5AP HSPG2 PTGS1 PHACTR1 COL4A2 PDGFA IFI30 RECK COL1A2 FBN1 ADAMTS12 TSPAN7 PLAT IER3 NOTUM S1PR3 FBLN2 MSN GDF15 SGK1 CAVIN2 BBC3 PLAUR FSCN1 FGF21 CYBA CHST11 SOCS3 HK2 COL16A1 ENG ISG15 FUT8 ZEB2 SPP1 APP FGFR1 ACTN1 AXL HTRA1 RARG MCM4 COL5A1 APOC2 ME2 HES1 TCF7L1 LAMC1 RASGRP3 PFKP HK1 COL4A1 ELMO1 ELK3 GNA14 TNFRSF12A TNFAIP3 ADAM15 DOCK2 SELPLG SERPINH1 CCR5 PKM SOD3 PDGFRB KDELR3 ACLY LTBP3 LTBP1 IL4R LOXL2 HBEGF COL6A1 GDF10 DAB2 FILIP1L F13A1 SPARC VIM IGF1R MGMT

Column: mmc8.docx-0-Genes_in_dataset_downstream_of_XBP1
Genes (43): MCFD2 OSTC UBA5 LMAN1 SEC61B SPCS3 EXTL2 GGCX ESR1 TXNDC5 COPZ1 HSPA13 SSR1 RPN2 RPN1 PIGA SYVN1 SPCS2 HYOU1 CALR SEC61G PDIA4 SEC61A1 DDOST GALK2 CDK5RAP3 BHLHA15 COPE PDIA6 PPIB GMPPB SREBF1 COG6 LMAN2 EDEM1 RCN3 PDIA5 TXNDC11 COPG1 SEC23B DNAJB11 FKBP11 SELENOM
